Gene lists read by software from the paper's tables and supplementary files (Rummagene). Names were converted to human gene symbols, whatever the organism studied; row order is not kept.

Genes (9): ANGPTL4, KLB, CPT1A, PPARA, BMAL1, AKT1, CLOCK, FGF21, NFIL3
Column: pone.0139963.s001.docx-0-Symbol; pone.0139963.s001.docx-2-Gene; pone.0139963.s001.docx-3-Gene
Caption: Tables A-D in the **S1 File**  Table A. Gene ID, GenBank accession number, hybridization position, sequence and amplicon size of primers for Bos taurus used to analyze gene expression by qPCR.Table B. qPCR performance among the genes measured in healthy and ketotic transition dairy cows.Table C. qPCR performance among the genes measured in control and dietary L-carnitine-supplemented transition dairy cows.Table D. qPCR performance among the genes measured in transition dairy cows consuming control or higher energy diets prepartum with or without a postpartal intramammary lipopolysaccharide (LPS) challenge.(DOCX)  Click here for additional data file

Genes (6): KLB, BMAL1, FGF21, NFIL3, CLOCK, AKT1
Column: pone.0139963.s001.docx-1-Gene

Paper: PMC4599736
